Paper: PMC5506222
Gene lists read by software from the paper's tables and supplementary files (Rummagene). Names were converted to human gene symbols, whatever the organism studied; row order is not kept.

Column: fphys-08-00468.nxml--Nutrient_sensing_cues
Caption: including olfactory areas. In spite of numerous arguments described in this review (see Table **1**)  Overview of nutrient sensing molecular cues and their corresponding nutrients, present in olfactory structuresGLUT3GLUT4/IRSGLT1Kv1.3mTORC1SLC7A5/SLC3A2SLC1A5SLC6A5SLC38A2KCC2GCN2T1R1T1R3TRPM5GPCRs type CasRSLC27A1, SLC27A4GPR40 (FFA1)CD36TRPC
Genes (11): TAS1R1, CD36, SLC5A1, TRPM5, SLC1A5, EIF2AK4, TAS1R3, SLC12A5, SLC38A2, SLC6A5, SLC2A3
